Paper: PMC12554592
Gene lists read by software from the paper's tables and supplementary files (Rummagene). Names were converted to human gene symbols, whatever the organism studied; row order is not kept.

Column: fphar-16-1664200.nxml-TABLE_1-Key_molecules
Genes (5): PTBP3, CDKN2A, KYNU, ITGB1, DLAT
